Paper: PMC7171344
Source: Rummagene, which extracts columns of genes from supplementary tables. Genes are given as human symbols even where the study used another organism, and not in the table's order.

Column: JCMM-24-4212.nxml--Genes
Caption: Total RNA was extracted using TRIzol™ (Invitrogen, Cat# **1**)  RT‐PCR primersForwardSOX2NANOGOCT4CDKN2AKSPSFTPA1NKX2.1KRT2OSTALPADIPOLPLCOMPACANIL6INF‐γTNF‐βKi‐67PCNA
Genes (12): ACAN, CDKN2A, COMP, IL6, KRT2, LPL, NANOG, NKX2-1, PCNA, POU5F1, SFTPA1, SOX2
